Paper: PMC7331093 (part 2 of 3)
Gene lists read by software from the paper's tables and supplementary files (Rummagene). Names were converted to human gene symbols, whatever the organism studied; row order is not kept.

Column: NIHMS1597713-supplement-Table_S6.xlsx-Network_Module-Unnamed_4
Caption: and MAPK1 (ERK2) as two highly ranked phospho-substrate events in most tumors. (Figure 5A; **Table S6**)
Genes (98): RCSD1, DNAJC5, GLG1, ARHGAP45, CYBA, IPCEF1, VPS35L, KCNK13, TAGAP, NCF2, VWA5A, PTPN7, FMNL1, SYTL3, RCN1, LAMB1, ELF4, NPL, PLEK, TIAM1, GOLM1, DAPK1, CERS2, ABTB3, HMGN5, PIK3CD, MBOAT2, ARHGAP22, PSD4, LCP1, DENND1B, BIN2, CLUH, ZDHHC23, ELF2, KRAS, MAN2A1, MIA3, APOOL, STAT1, GOLIM4, GLCE, RAB5C, SLC19A3, BPNT2, C1GALT1, SGPP1, SLC7A9, QSOX2, SLC7A7, SKAP2, ITPR2, HYOU1, AMFR, CLN3, LSP1, DOCK2, POMGNT1, LAP3, HACD3, SGK3, SDF4, STRIP2, TACC3, FUT8, BASP1, ARFGEF1, LPCAT3, IGFBP7, APP, RIPK3, RER1, GRAP2, SLC8A1, GALNT12, SH3KBP1, SELENOF, CLIP4, ATL2, IKZF1, EMC4, SEC62, GOLM2, CALU, EEIG1, PRAM1, SNAP23, GART, KCTD12, EFCAB14, CPNE6, C16orf54, NUCB1, TMX2, EVL, SAMSN1, PDZK1, PTPRO

Column: NIHMS1597713-supplement-Table_S6.xlsx-Network_Module-Unnamed_5
Caption: and MAPK1 (ERK2) as two highly ranked phospho-substrate events in most tumors. (Figure 5A; **Table S6**)
Genes (59): C1QBP, ARMC10, DLD, ACADVL, RRP9, MTRES1, AK2, CISD1, NAT8, HSPE1, NGRN, HARS2, MCRIP2, TSFM, DMGDH, GATM, JPH1, ACOX1, MCCC1, PRLR, DMRT2, PCK2, PHB1, SLC25A5, HMBS, FAM199X, SUCLA2, PDHA1, HMGCR, MRPS17, PHB2, IDH3G, BKGD, DBT, CS, FYB2, HIBCH, OPA3, UQCRFS1, SF3B1, ACAT1, ETFA, TTC38, NDUFA7, PRDX3, AGMAT, VDAC2, APOO, ALDH2, PRMT3, CYCS, MDH2, MGST3, PPP6R1, AGXT2, SARS2, AK4, TFAM, PECR

Column: NIHMS1597713-supplement-Table_S6.xlsx-Network_Module-Unnamed_6
Caption: and MAPK1 (ERK2) as two highly ranked phospho-substrate events in most tumors. (Figure 5A; **Table S6**)
Genes (42): PDZD2, PAICS, BDH2, MPI, EEF1A1, ENO1, COMMD4, GSS, NAXD, ESD, TPI1, PTGR1, ALDH1L1, GNPDA1, PSMA6, PARK7, PSMA4, PGAM1, GALM, CLTCL1, ANXA5, CDS1, GMPR2, PRPSAP1, RAB14, MAT2A, ANXA4, PGM1, GHDC, CRYL1, ALDOC, PKM, HAAO, CCDC61, CLTC, MTHFD1, DDAH1, GLO1, PTGR2, DPM1, FAH, BBOX1

Column: NIHMS1597713-supplement-Table_S6.xlsx-Network_Module-Unnamed_7
Caption: and MAPK1 (ERK2) as two highly ranked phospho-substrate events in most tumors. (Figure 5A; **Table S6**)
Genes (28): PSMB6, CBARP, CCDC186, PRICKLE3, CEACAM1, CUEDC1, PLCD1, SPTBN4, KLHL13, MPP2, IFT52, CDH2, ANGEL1, EMCN, PROM2, SLC43A1, CDK5, PODXL, NR1D2, REPS1, PSMB7, ZNF408, PURG, SYNE2, CADM1, CASKIN1, FRMD1, HSD11B2

Column: NIHMS1597713-supplement-Table_S6.xlsx-Network_Module-Unnamed_8
Caption: and MAPK1 (ERK2) as two highly ranked phospho-substrate events in most tumors. (Figure 5A; **Table S6**)
Genes (28): MT1F, TBL1X, AMACR, PPIF, HNF1B, RBP5, TRAF4, C19orf33, HNF4G, ALPI, DARS2, FRY, ZNF687, CDHR5, UPP1, KLF15, TKFC, NGEF, HEBP1, MLPH, ACBD4, RAB17, POP1, DHX30, C1orf21, EVPL, PCM1, CHRM1

Column: NIHMS1597713-supplement-Table_S6.xlsx-Network_Module-Unnamed_9
Caption: and MAPK1 (ERK2) as two highly ranked phospho-substrate events in most tumors. (Figure 5A; **Table S6**)
Genes (267): LIAT1, GOLPH3, CTTN, STIM1, USP19, SPR, SPRY1, ARHGEF2, ITSN1, HYPK, VAMP5, PYGO2, EZR, CILK1, RPLP1, VAMP8, UBE2L6, NCBP2, ATG2A, NHERF1, PCF11, TRIM56, PHC2, CHMP4A, CDK9, CORO7, RNF126, AKAP8L, CARHSP1, STAMBP, TMEM230, UBASH3B, PEPD, CSNK2A2, GCN1, MPHOSPH6, CLASP1, SECISBP2, EPS8L2, MSN, DNTTIP2, GOLPH3L, IQCB1, RIPK1, TNFAIP2, ELOA, SLC12A4, GPATCH11, BIN1, SUPT5H, DDX55, TWF2, HELZ, UBR4, USP36, ZBTB5, THOC5, PEAK1, YIF1A, RIF1, CCDC50, ZC3HAV1, DYNC1LI2, PPP4R2, FKBP8, RIC1, EGFR, UPF1, OGT, ANKHD1-EIF4EBP3, NIPBL, BAG6, MINK1, HAVCR1, IL10RB, PARP14, PEX5, PARD6B, CPEB2, CCT3, XAF1, PICALM, MAFG, PTPN6, BTF3, UBE3C, SLAIN2, TJAP1, XPO1, FLVCR1, ZNF185, ADPRS, TRIM28, MAGED2, CBX5, ANKRD28, PTPN9, SAP30BP, STYX, SNX2, RBM15B, EIF1, RUFY1, EHBP1L1, MAPKAPK3, YTHDC1, POLD3, MTDH, SLC35F6, ELP4, RPS6KA4, DNAJC17, WIPF2, BTF3L4, MMRN2, USP5, PDS5A, ZMIZ2, TEX10, C1orf52, PFN1, TFRC, CBX8, DYNC1I1, PPP6R2, PHRF1, RPS6KC1, DLG3, GATAD2A, TENT4B, SEPTIN9, MAPKAPK2, REEP3, TMEM123, HDAC10, TXLNG, NCBP3, DOP1B, NISCH, PIBF1, EXOC4, SMIM19, RPS20, PAK2, SMG9, MIDEAS, METAP2, ZNF579, ARL14EP, ZFP90, DBNL, RPRD2, POLA1, ARK2N, CEP170, NOP2, ALPK2, KHSRP, SARAF, TMSB4X, KCTD7, OFD1, LRRC1, FRYL, PRRC2A, FHIP2A, DNAJC9, YOD1, ALKBH3, NARS1, TCERG1, TRAPPC14, SNUPN, BNC2, BORCS6, NHEJ1, AGFG2, PRKAB2, LYSMD2, RICTOR, NELFE, BRAF, TRAF6, EEF2K, HDAC3, SETX, AVL9, PPP3CC, GTF2F1, TJP2, NDRG3, NCOA5, CLIP1, CDKN2AIP, SPNS2, FHIP2B, TRIM55, GBE1, PRKCH, GMEB2, TRIOBP, MYBBP1A, CRYAB, MORC3, PPP6R3, RPP38, CCDC28A, CSNK1D, UROS, UBE3B, PLEKHA1, COPA, MAP4, DCUN1D5, IFITM3, GPBP1L1, TXNIP, FHIT, LPIN3, PASK, WASL, HNRNPDL, BCLAF1, NAP1L4, METTL1, BMP2K, USF2, FAM91A1, CISD2, SASH1, STIM2, CNBP, CIRBP, PLRG1, PHF5A, LIMA1, CNTRL, SERBP1, MCTP2, SLC30A6, VARS1, PHIP, SYNGR2, WDR70, ARPC1B, ATXN3, TBC1D5, NEK1, NOB1, PRKCA, MVP, SLC35E1, MTOR, EIF3G, ANKRD17, NHS, DCP1A, ZRANB2, NFATC2IP, NEDD4, RIN2, AHNAK, S100A9, EIF5B, KNOP1, HSPB8, PRR14L

Column: NIHMS1597713-supplement-Table_S6.xlsx-Network_Module-Unnamed_10
Caption: and MAPK1 (ERK2) as two highly ranked phospho-substrate events in most tumors. (Figure 5A; **Table S6**)
Genes (132): UBE2J1, UBASH3A, CBFB, GPR65, NCKAP1L, RGS14, FAM50B, HIF1A, CARD9, GAS7, PLCB2, NCF4, NR2C2AP, AVEN, ARHGAP25, RPA2, NOLC1, PHF11, H2BC5, ZDHHC20, SLC66A2, NCF1, THEMIS2, RGS10, KCNAB2, C1orf162, BTN3A1, EIF4G2, FBLN2, HCK, FGD2, ENO2, RAB27A, PLXNC1, LIMK1, BAZ1A, WDFY4, EVI2B, LILRB1, TRIM21, PTPN22, EPSTI1, MAP3K8, BNIP2, PGM3, SERPINB1, UNC13D, MAP4K1, SLCO4A1, INPP4A, FGD3, AIF1, TBC1D10C, TICAM2, RAB35, SIGLEC8, PPM1M, SERPINH1, CD2, RPUSD1, CASP8AP2, PSTPIP1, SELPLG, PHC1, GPR84, ACSL5, SEPTIN1, ARID5A, AXL, RRP1B, PTK2B, PTAFR, RAB8B, LGALS3BP, CD44, DOK3, PLK4, INPP5D, JAK2, SP140, SASH3, RASSF2, IKZF2, GMIP, BCL11B, LILRB4, C1R, SPCS1, PLEKHO2, LILRB3, ARHGEF6, PACSIN1, MSR1, ARHGAP9, RGS19, LAT2, BTK, RASAL3, ADGRE5, SP110, TMC8, EOMES, G6PD, PDCD1, MFSD6, PSMB10, CARMIL2, VAV1, CD274, SIGLEC10, SAMTOR, PTPRC, ITGB2, GNAI3, LDLRAD4, TOX2, DTX3L, CD8A, SAMD9, CD74, RAB7A, SPN, LST1, GRN, MYO9B, APBB1IP, PTPRCAP, DENND4B, CD163, LCP2, KIF21B, GIMAP4

Column: NIHMS1597713-supplement-Table_S6.xlsx-Network_Module-Unnamed_11
Caption: and MAPK1 (ERK2) as two highly ranked phospho-substrate events in most tumors. (Figure 5A; **Table S6**)
Genes (131): ARL2BP, ACBD6, LDAF1, RPS6KA1, ZNF598, SGK1, UBXN10, AFF4, TDRD3, TMPO, CFAP36, SH2B2, ABHD16A, PML, PRDM10, ANO8, ATXN2L, PARP10, CLASP2, CGNL1, EIF4ENIF1, ANO6, SRGAP1, CDC16, MRGBP, PROSER1, HGSNAT, ZNF446, CLCC1, MAPK1, MEA1, TBC1D8B, COMMD10, EHD4, RBM34, STAU2, QKI, LIN9, NUP50, PIK3R2, ARHGAP12, SYNM, NFIL3, PKP4, CEP63, POU3F3, KIF13A, ANP32A, USO1, PPP4R1, TOB1, GRIPAP1, PIP4P1, ZNF638, MARCKS, RPTOR, GSTCD, MYEF2, TYK2, PLD2, PMVK, WASHC1, NFKB2, CTNND1, TMEM39B, DBNDD1, GLYR1, KIAA1217, ARHGEF40, RIOK1, KRT8, KANSL3, ARHGEF12, SHARPIN, CDC27, KDM2B, DHX36, ZDHHC5, OPTN, GIGYF2, SCHIP1, DYNC1I2, C6orf47, TMED8, DCUN1D4, AP3B1, TOR4A, SLC9A9, HNRNPM, TOM1L2, PLEKHM1, NUP62, SYNRG, STIP1, LRRC41, TARDBP, DR1, PRCC, DHRS3, AKAP12, COIL, AFDN, TWF1, CIC, STXBP3, ZNF326, NFKB1, PBXIP1, DMXL1, IFT88, POLDIP3, ARFIP2, RPS6, PTOV1, PALM2AKAP2, WASHC4, SLC9A7, USP10, WIZ, PLEKHA6, DGCR2, GBF1, DTNB, MAPK3, FARP1, GRK2, FAM114A2, CNKSR3, NEDD8-MDP1, BORCS5, CUEDC2

Column: NIHMS1597713-supplement-Table_S6.xlsx-Network_Module-Unnamed_12
Caption: and MAPK1 (ERK2) as two highly ranked phospho-substrate events in most tumors. (Figure 5A; **Table S6**)
Genes (108): UBXN4, LPIN1, STXBP2, IL32, FAS, CAAP1, SIRT2, IQSEC2, PRKAR1B, ANAPC4, BUB3, NBR1, EPB41L4A, EDC3, PI4KB, ARHGEF16, NECAP1, ACAP3, NCK1, BTG1, STAM, PYGB, SPATA2, PIKFYVE, TMEM51, UBE2K, EEF1AKMT1, BET1, GPD1, BET1L, TRAF2, SMG5, EXOSC2, KMT2D, EIF3H, GPX1, BIRC2, KRIT1, TGM2, VDAC1, XPO4, SULT1C4, BAIAP2, ELK1, ARAF, NR1D1, IFT22, TMUB1, ITGB1BP1, MID2, SRSF5, YWHAH, CCPG1, PGRMC2, CEPT1, CORO7-PAM16, APMAP, PYM1, PDIA6, ERC1, SEC14L2, EMD, SMAD3, ARL3, PFKL, PACRGL, PPP3CB, OSMR, ATAD3A, OTUD1, ATP2A2, TTF2, ZSWIM8, ZNF286A, DTD1, CEP152, MREG, PHKG2, CPNE3, GAPVD1, IFNAR1, ACTL6A, TAX1BP1, STX7, EGLN1, RASAL1, CXorf38, KPNA6, BOLA1, TAOK3, MAPK13, DGKH, CUL3, ATP13A1, SEMA5B, DARS1, EIF2A, USP31, SCAMP1, SNAPIN, FKBP1A, PARD3B, FLNB, EXOSC10, LIN7B, ARL2, RNF216, PFKP

Column: NIHMS1597713-supplement-Table_S6.xlsx-Network_Module-Unnamed_13
Caption: and MAPK1 (ERK2) as two highly ranked phospho-substrate events in most tumors. (Figure 5A; **Table S6**)
Genes (96): ADD1, URI1, SVIP, SENP3, LIN37, SLC20A2, RMC1, UBAC1, DNAJA4, SERPINA1, GRWD1, ARID4B, FMN1, IFNAR2, RLF, HNRNPH2, NECAP2, ZNF692, IFIT2, FOXP4, MBD2, TRMT1, HMGXB3, BPGM, SACS, LPIN2, RRP8, OTUD7B, BDP1, FGB, PLEKHM2, DLGAP4, SLC34A1, ERMAP, GYPC, BLVRB, THRA, HIC1, FOXK1, CA1, CMKLR1, ZBTB44, TELO2, PCBP1, GMFG, BLOC1S1, PRRC2B, ARID1B, DNAJC21, HOXA3, PRP4K, FOXC1, ANK1, CASS4, ITPKA, INO80B, HEXIM1, MYADM, TSC22D2, EEIG2, DCLK2, AK1, KIF27, ZGPAT, EPB41, RCOR3, GPRIN3, ABCB6, KCTD5, MIER1, HIPK2, RASSF7, GYPA, CSNK1G2, EIF6, SPTB, DOCK1, RUFY2, SPATS2L, RPS28, GRAMD2B, SLC4A1, ARHGEF11, C9orf40, PGM2L1, HPRT1, PRAG1, DCK, AKAP13, ASF1B, PALMD, CHORDC1, MYPOP, GIT2, BCL7B, RTEL1

Column: NIHMS1597713-supplement-Table_S6.xlsx-Network_Module-Unnamed_14
Caption: and MAPK1 (ERK2) as two highly ranked phospho-substrate events in most tumors. (Figure 5A; **Table S6**)
Genes (88): CLTRN, PPIG, H1-3, KLF3, MIB1, GP1BB, MAD2L1BP, RPP25, DCAF15, TNS4, LZTS2, CDH11, TOB2, HNRNPUL1, WRNIP1, CD163L1, MAP1A, CHMP4C, ADGRG6, TJP1, API5, ZNF318, TNS2, SDC2, MEN1, SPAST, ZNF385A, PIK3R1, BCL3, SIPA1L2, SZRD1, RALBP1, NOP9, KSR1, C1orf35, PHETA1, HID1, CCNK, KIF1C, FBXO42, GASK1B, REPS2, CSTF3, PAK4, IRF2, SYNPO, ASS1, CDR2L, TRPM6, UHRF2, CLOCK, PTPRA, ZFP91, H1-5, TXLNA, RABL6, TP53, POLE4, SMARCAL1, RPP30, CROCC, SLIRP, OSBP, PURA, IRF2BPL, NUP107, SLC60A2, RASA3, MOCS2, GOLGA4, KAT6A, MICALL1, H2AX, PDS5B, CLDN12, MAPRE1, ZNF148, GP1BA, TMEM237, NUMA1, HSPB1, COG4, CABIN1, LILRB5, VIRMA, H1-2, RPS10, H1-10

Column: NIHMS1597713-supplement-Table_S6.xlsx-Network_Module-Unnamed_15
Caption: and MAPK1 (ERK2) as two highly ranked phospho-substrate events in most tumors. (Figure 5A; **Table S6**)
Genes (84): UNC13B, BLTP3A, SACK1H, SNX5, IFT122, VRK3, KRT80, SLC35G2, SYT9, PIGB, GAS2L3, LIPE, EPS8, NANS, AMN, TRMT5, MIOS, DIRAS2, INPP5E, ZNF622, RPL34, SIRPA, IFT43, ATP13A3, SOWAHB, AMPD2, SLC34A2, ABCA1, TRIP11, SCD, CYBC1, ERBB3, COXFA4L2, TRAM1, UBAP2, MYO7B, SSX2IP, SNX29, SMG7, TUSC1, MLIP, RRAD, TULP4, STBD1, SEC61B, SCARB1, PLA2G4C, SNX17, SYNJ1, ATOX1, SEC16B, SLC3A1, REEP5, CCT8, SYVN1, PPM1H, PPP1R14D, SEMA6B, LSM1, GALNT11, TMEM63B, CIT, TPD52L1, XPR1, KIRREL1, RTP4, ABCF1, ZNF608, ABHD15, WTIP, USH1C, MYO15B, IMPDH1, COG3, SPRED1, KIF12, KLC4, AAK1, RNF8, RB1CC1, ITPRID2, EPS8L3, FBXO46, CDHR2

Column: NIHMS1597713-supplement-Table_S6.xlsx-Network_Module-Unnamed_16
Caption: and MAPK1 (ERK2) as two highly ranked phospho-substrate events in most tumors. (Figure 5A; **Table S6**)
Genes (79): COL6A3, NRIP2, ARHGEF15, VGLL4, ZFHX3, MLKL, GIT1, ACVRL1, KIAA1328, LAYN, SAMD14, GARRE1, OLFML2A, ZKSCAN8, KCNN3, NEK4, KCNJ8, FLT4, MAGI1, LZTS1, EHD2, ZBTB42, TP53I11, VASH1, PLIN3, PLCB1, ARAP3, UNC5B, PTPRB, SH3PXD2A, ARHGAP31, STX16, HIRIP3, LRRC8C, FDX1, CALCRL, NHERF2, DLC1, SPARCL1, PCDH17, CASKIN2, MCF2L, SBF2, PLVAP, CNST, DIS3L2, ACKR3, PALD1, GJA1, BCL6B, PLEKHG2, SH2B3, MEF2C, SHROOM4, ELMO1, SIPA1, RASGRP3, RASIP1, RPSA, MAFB, EML1, NAB1, MYO1F, IRGQ, RNF31, DAG1, STOX2, SCCPDH, HSPA12B, RFLNB, EDNRA, CYSLTR1, SHE, CEP89, STK33, PIK3CA, ZNF423, NDRG2, CAVIN3

Column: NIHMS1597713-supplement-Table_S6.xlsx-Network_Module-Unnamed_17
Caption: and MAPK1 (ERK2) as two highly ranked phospho-substrate events in most tumors. (Figure 5A; **Table S6**)
Genes (73): TMEM132A, CCDC137, RPL22L1, CDCA3, RB1, NUP54, BRCA1, IQSEC3, KIF15, APIP, PTPN2, RRP36, CLSPN, RSL1D1, SETD2, RAD51AP1, CDK3, HNRNPK, NAV3, LIG1, MCM6, MCM4, TK1, AARS1, RRM2, TFDP1, PTTG1, GPATCH4, TIMELESS, CAD, TMEM214, IGFN1, DNMT1, SETDB1, FOXK2, CDC20, MAPT, WDR75, SLX4IP, BACC1, CLGN, NCAM1, RCC1, BSG, NOP14, SKP2, GRAMD4, HADHA, NCAPD3, PSME3, DDX54, CSNK2B, DUT, UHRF1, TRIL, DDX47, FANCD2, CDKN1B, CHTF18, NCAPG, UNG, BRI3BP, NOL12, POLR3G, MKI67, NIFK, CDK1, SURF6, IGF2BP3, RBBP5, DOCK8, TUBA1B, KIF18B

Column: NIHMS1597713-supplement-Table_S6.xlsx-Network_Module-Unnamed_18
Caption: and MAPK1 (ERK2) as two highly ranked phospho-substrate events in most tumors. (Figure 5A; **Table S6**)
Genes (62): ANKRD50, ATP2B4, MAPK6, ARHGEF25, CLCN7, MICALL2, PCDH7, STK17A, COL14A1, REM1, IGFBP5, TGFBI, PDLIM3, PPP1R14A, SAXO6, NEXN, CDK17, MVB12A, F11R, NEFL, RAB2B, NEK11, GLI2, FNDC3B, NAV1, ACTC1, TNC, GEM, RAB23, SORBS1, LTBP2, CNNM4, C5orf15, GFPT2, THBS2, CDC42EP3, ARHGEF26, ITGA5, CREBZF, RASGRP2, C1orf198, EIF2AK3, GSDME, RRM2B, FSTL3, YTHDC2, FERMT2, TAGLN, PPP1R12B, RAB31, DENND2B, PTDSS1, ADD3, TLN1, DAGLB, DES, EFHD2, SPECC1, MICAL2, KIF2A, PLS3, STARD8

Column: NIHMS1597713-supplement-Table_S6.xlsx-Network_Module-Unnamed_19
Caption: and MAPK1 (ERK2) as two highly ranked phospho-substrate events in most tumors. (Figure 5A; **Table S6**)
Genes (45): NIPSNAP1, ISOC2, GLUD1, AFG3L2, RFX2, ETFDH, ACSS3, ABCB7, XPO6, PDK4, PDK3, ACSM3, HSPA9, MMUT, MAF, DNAJA3, SEPTIN10, TRAP1, PUS7, RFX3, OGDH, SLC25A1, SGSM1, HOXA4, BCKDK, MOCS1, IKZF5, ZSCAN22, MTERF4, COQ9, TARS2, NADK2, SIN3A, PIGR, POLR1A, RSBN1, ATP5F1A, MRPL1, ENPP3, SDHA, BARX2, SUCLG2, PDK2, PDHX, PCCA

Column: NIHMS1597713-supplement-Table_S6.xlsx-Network_Module-Unnamed_20
Caption: and MAPK1 (ERK2) as two highly ranked phospho-substrate events in most tumors. (Figure 5A; **Table S6**)
Genes (28): SLC7A6OS, PPP2R5C, SPAG1, NFRKB, PCNT, PSEN2, NBEAL1, SGSM3, SCYL2, PUM2, BCAP31, ZCCHC17, RNF25, MARCHF7, ATL3, ABCC1, BLOC1S5, CLN6, TMEM169, DEF8, ZSCAN16, MAP4K4, WDR74, WDR20, LYAR, ARPP19, FLII, CUL4A

Column: NIHMS1597713-supplement-Table_S6.xlsx-Network_Module-Unnamed_21
Caption: and MAPK1 (ERK2) as two highly ranked phospho-substrate events in most tumors. (Figure 5A; **Table S6**)
Genes (198): KANSL1L, RBM42, ZFYVE16, HMGN1, CERT1, FIGNL2, NSD3, UBR5, CTDSPL2, KIAA0753, XRCC6, SPEN, CRYBG1, TRIM24, ATXN2, MED13L, PSMD11, PRPF3, WBP11, U2SURP, SYNE1, NUP98, SPAG9, STRN3, SAFB2, COPB1, ATF1, KIAA1671, MED1, TECPR2, PPFIA1, RBSN, UBL4A, ZFYVE28, DICER1, PDLIM5, ZSCAN5A, MPG, USP54, ZKSCAN4, ARID1A, PHF3, CLEC16A, SLU7, YJU2, SSH1, KAT7, PTEN, ANK3, ATR, TBC1D22A, TBC1D9B, ZNHIT3, ELK4, PTPN11, PARP12, ASCC2, SPRYD3, SNRPA, TNFAIP8, ZNF367, HOOK2, VPS37B, NEDD1, TBC1D23, SATB1, ZNF513, RETREG2, EIF2B4, TRIP6, SMG8, MBD1, SCAF1, NRG1, FBRSL1, RNF4, DPF2, PTBP1, HECTD4, HNRNPL, BRD9, STK11, LCK, KIFAP3, BCL9L, FAM133B, IFITM2, INO80, FAM120A, ZFR, TFE3, TAF7, NR3C1, UVRAG, ZNF280C, LARP4B, GORAB, TFIP11, NOSIP, TUT4, OGA, LOC102724594, NUFIP1, TBC1D4, SUB1, MECP2, UTP20, CAMSAP1, ZHX1, PUF60, ZNF639, CDK12, YTHDF2, MTMR2, UBTF, NUDCD1, NOTCH2, DYNC1LI1, STAG2, SRSF4, HNRNPA0, TOM1, EHBP1, BRD4, GOLGA3, SART3, SRSF7, PHKB, NUP93, PEX16, ASCC3, ZC3HAV1L, MBNL1, METTL3, MAPK14, TCEA1, DCP1B, NKRF, CRTC2, EIF5A, GGA1, SARNP, RUNX2, RTF1, EIF1AD, TRRAP, R3HDM1, OAS2, ARHGEF1, HNRNPA2B1, BRF2, GPKOW, MIER3, RLIM, LYSMD1, ARID2, VAPB, THEM6, INPPL1, TCOF1, SND1, CCNT1, ABR, RPS3, CHMP3, CHD6, WDR1, EPS15, GOLGA5, FBXO4, FUS, TNS3, EXOC1, DBR1, RPA1, TPR, HCFC1, RAPGEF6, PLAA, WDR43, PTGES3L-AARSD1, DIDO1, PRDM2, GCC2, ELL, CASP2, DCTN1, MYCBP2, CD34, PURB, MLH1, C1orf174, DHX29, RBM14, NUP133, STK17B, RAB11FIP5, VCPIP1

Column: NIHMS1597713-supplement-Table_S6.xlsx-Network_Module-Unnamed_22
Caption: and MAPK1 (ERK2) as two highly ranked phospho-substrate events in most tumors. (Figure 5A; **Table S6**)
Genes (151): NUBP1, ZNF655, EP400, EAF1, ZBTB3, USP11, NME1-NME2, METTL16, PREX1, UBA6, SUPT6H, TAF4, SF3B2, SLC2A1, PPP1R3D, FAM53B, AGRN, ADD2, EPC2, CRAMP1, FAM117A, DDX24, ATG16L2, VPS52, GCLC, TTC1, FNIP1, SPIRE2, NOM1, SNX30, VSIG10, DMRTA1, CAST, UNK, KMT2E, RPIA, HBD, UBE2O, ZNF777, SLBP, TBC1D15, MAK16, MARK4, RAD23A, BPTF, TSC22D4, TNFAIP8L2-SCNM1, TTR, BCAR1, CCP110, ZNF280D, MED23, PSPC1, KIAA0232, TAOK2, CMTM3, SNAPC4, SDCBP, PRPF38A, SIK3, CACTIN, RCC2, PTGES3, TDRD6, NFXL1, SNRPC, RAB9A, MAST4, RELA, TRAF1, DNTTIP1, BRD1, LAMTOR5, CTNNA3, PAFAH1B2, ZNF609, DHX57, GSK3A, SPOP, RNF169, RAPGEF1, BRD8, B4GALT1, SERINC3, ALG3, UBA2, RSBN1L, KIF23, TP53RK, ZNF574, PI4KA, LSM14A, STOM, ZBTB7B, KANSL2, RUBCN, AKAP8, WDR48, SMCHD1, AHDC1, RAB29, TALDO1, HBG1, STAT3, RBM12, CCNH, HDAC1, USP4, TTC14, RIC8B, LPCAT2, ARID4A, KLF10, MEPCE, BCL10, FBN1, ANKRD12, CHD1, FOXJ2, NUP160, BACH1, ZNF2, N4BP3, PRR12, RRP7A, APOB, ZBTB37, ZC3HC1, ZNF628, BZW2, PAF1, ATF7IP, CCND2, MAP1S, FTH1, UBR3, ITPKB, PLEKHA3, ZC3H12C, RREB1, BCL2L11, MYRF, CALR, KANSL1, SRRM2, RPL15, AKAP11, WDR44, CRKL, SEPTIN7, LAMTOR2

Column: NIHMS1597713-supplement-Table_S6.xlsx-Network_Module-Unnamed_23
Caption: and MAPK1 (ERK2) as two highly ranked phospho-substrate events in most tumors. (Figure 5A; **Table S6**)
Genes (134): SCAMP3, GABARAPL2, OGFRL1, SMO, HSPA5, RAVER2, VPS4A, GOLGA2, JUP, TBC1D22B, SYDE2, GAB2, GIMAP1-GIMAP5, HS1BP3, RYBP, BLTP3B, PIP4P2, UBA52, CDK7, SMN1, KPNA4, SEC23IP, USP37, SLC47A1, WDR24, KTI12, CDS2, MIGA1, BID, TMEM115, TTC3, SLC2A6, ARMC1, PGRMC1, PDIA4, LSM7, LLGL1, EEA1, SLC35C1, CNPY2, CHMP4B, SLC9A6, SRSF6, PLIN2, HEG1, TBK1, SPART, UGDH, INF2, HBS1L, FBXL4, MX1, CNP, ZDHHC14, EIF3J, SPP1, DZIP3, EIF4EBP3, USP32, HSP90B1, SLC38A10, NPDC1, KIDINS220, MTMR14, EPB41L2, HEATR5B, CPSF7, RETREG1, ARL6, MAP3K5, SEC63, POLR2C, SFT2D2, FAM107B, DUSP6, TAGLN2, WWC1, EIF4A1, SPINT2, BORCS7, SEC22B, UBE2M, TBC1D2B, TFCP2, SQSTM1, CUX1, NHSL3, WDR13, TOP1, CIAPIN1, VPS54, MAF1, TMEM106A, PRKAA2, ARHGAP17, MAP7, PIK3C2B, SMIM24, DOP1A, PITPNM2, HMGB2, ZNF34, FAM89B, MBD4, PDLIM1, DERL1, PI4K2B, PTDSS2, OSBPL11, PIK3R4, YWHAB, CDV3, SMAP1, G3BP1, ADISSP, TUBGCP3, PSMD4, TMEM87B, PDCD6IP, RALGAPA2, PANK4, CX3CL1, NDRG1, EIF4EBP2, CDC5L, ERGIC3, ATN1, MTFR1, LRMDA, ASF1A, HNRNPH3, SORL1, ARCN1, IFIT1

Column: NIHMS1597713-supplement-Table_S6.xlsx-Network_Module-Unnamed_24
Caption: and MAPK1 (ERK2) as two highly ranked phospho-substrate events in most tumors. (Figure 5A; **Table S6**)
Genes (129): DHX9, LRCH3, F5, PRICKLE2, ZNRF1, PCNP, ZYX, LMO7, LYN, ARFIP1, ITGB1, EIF4H, XRN1, ABCC3, ZBTB33, FBXO44, TBCB, HGS, TBC1D16, ARFGAP1, WIPF1, PITPNC1, GORASP2, HNRNPD, GPATCH2, HGH1, CASP10, GRSF1, CDCP1, RAMAC, SLC39A6, SERF2, CASP7, FARSA, GPR39, DIP2A, TRIR, ARID5B, PATL1, NECTIN2, TPD52L2, NADK, SLC2A9, SIGLEC7, ITIH4, RANGAP1, UIMC1, C11orf58, RASSF4, GPRC5C, RNFT2, ARHGAP21, PSD3, DCBLD2, RIPK4, PIK3AP1, WAPL, DDX5, CNOT12, LNPEP, RAB4B, PTPN1, OSBPL10, PPARG, ARHGEF28, KCTD3, CCDC43, RECQL, RAB34, LRRFIP1, UFD1, PPP1R18, SNRNP27, YTHDF3, KIN, MMGT1, RBMXL1, MARK3, RBIS, SRP19, ENKD1, MAP7D3, EIF4B, PARVB, TPPP3, SRSF2, BCAS3, PVR, TOR1AIP1, SERPINF2, FAM110C, CHD1L, ATP6V0A1, GOSR1, BAG3, TRIO, BUD23, DNM1L, LRRN4, LRP1, VAMP4, MORF4L2, KIFC3, PHLDB2, MSH3, MBTD1, ZFP36L1, ISCA2, ARFGEF3, SCRIB, SLC39A10, STK25, RPS27, MARK2, CHD4, PLXNB1, APBB1, RPS14, LASP1, ZNF830, SLC49A4, CDC40, RCAN2, TRAPPC9, FCER1G, PIK3R6, NSFL1C, FMNL2, SETD1A

Column: NIHMS1597713-supplement-Table_S6.xlsx-Network_Module-Unnamed_25
Caption: and MAPK1 (ERK2) as two highly ranked phospho-substrate events in most tumors. (Figure 5A; **Table S6**)
Genes (124): SLC39A11, AQP1, DPYD, CCDC85A, SOX18, ZC3H7B, FMNL3, SCARF1, ERG, FASTKD2, COG5, TGFBR2, INO80C, NES, EAPP, ZNF282, HSPH1, PEAR1, DOCK6, PLCG1, ZBTB6, OTUD7A, NOVA1, ARID3B, TTLL12, CTNNBL1, PPP1R1A, ACTR1A, TAMALIN, GPI, MARK1, PPP1R13B, LYL1, TBXA2R, THNSL2, WIPF3, SNRK, P2RY8, C18orf54, PLEKHH1, CNDP2, LMNA, SH3BP4, ARHGEF17, HMBOX1, SLCO2A1, LDB2, NOS3, MCAM, ROBO4, RASL12, HSP90AB1, TFAP4, KLF9, JCAD, FOXF1, PPFIBP1, CNTROB, KLF2, NIPAL3, KIF26A, CALHM5, BCAM, PKIG, PGK1, PEBP1, RRBP1, ARHGEF10, MEF2D, SLC35B2, LDHA, NFATC4, HYLS1, ZNF580, CEP112, HACE1, LCORL, PDE2A, MAP2, DNAJC8, CDC42BPG, MARCKSL1, PACS2, KANK3, SMAD9, ZNF526, MAX, CACNB2, RBM26, TRAPPC11, AFAP1L2, ELK3, CMTM7, SHANK3, MZT2B, C11orf96, CDK18, RTN1, CAVIN2, HES1, PHPT1, VIM, FGD6, EDNRB, LRRC8A, ADH5, UBTD1, SOX13, FSCN1, TMEM88, WASF2, RAPGEF5, HDAC5, TBX3, PECAM1, CDC42EP1, AFAP1L1, FAM110A, DYSF, CCM2L, CAND1, CAPN1, ENTPD4, ZEB1

Column: NIHMS1597713-supplement-Table_S6.xlsx-Network_Module-Unnamed_26
Caption: and MAPK1 (ERK2) as two highly ranked phospho-substrate events in most tumors. (Figure 5A; **Table S6**)
Genes (113): SUGT1, ZNF551, RAP1GAP, PPP1R12A, TRIM47, TENT2, FBXL3, PSMF1, BTRC, ZFYVE27, LMNB2, FRS2, MAST2, UBAP1, MBP, ACE2, FASN, ZNF7, FAM168A, COMMD3-BMI1, GAB1, HIRA, MCM3AP, INTS10, ENTR1, MAP4K5, HIVEP1, MSANTD3, PRKRA, ZZZ3, TUT1, BICD2, RAVER1, RAI14, PPP2R5B, LIMCH1, PPP1R21, RNF113A, CDC42EP4, PDCD4, NR2C1, ZMYND11, NUP42, HYCC2, PRPF6, HPS5, STXBP4, WDFY3, SLC1A1, TP53BP2, PDZK1IP1, UBR1, ARHGAP5, SNX4, DZANK1, EHMT2, IGSF3, ZNF764, TSPYL2, PIK3C2A, JUND, ANKS4B, AGAP1, CDC42BPA, SOS1, DAB2IP, RAF1, MARVELD3, ARHGEF18, MRTFB, TRAK2, FAM168B, MINDY1, TPCN1, ZNF592, SI, ERBIN, FAM114A1, CTBP2, ZNF414, VPS72, C9orf72, MICAL3, TTC28, TNS1, SRPK2, BRMS1L, PPP1R2, PPP2R5E, MACF1, MPDZ, MISP, CEP76, SGTA, TINF2, MTMR6, REV3L, STRAP, SPAG7, LGALSL, EFR3A, MRTFA, USP24, EEF1B2, SZT2, NBEA, RFC1, CYLD, NEMF, DENND4C, VPS13B, BORCS8, ARL6IP6

Column: NIHMS1597713-supplement-Table_S6.xlsx-Network_Module-Unnamed_27
Caption: and MAPK1 (ERK2) as two highly ranked phospho-substrate events in most tumors. (Figure 5A; **Table S6**)
Genes (86): TSC22D3, C1orf56, C4BPB, LAMA4, TNXB, PRKG1, APOA2, FGA, PDLIM4, MYLK, KALRN, ROBO1, CAMK2D, ACTN4, SEPTIN4, CP, PRKX, PRELP, MYH11, C3, CSK, FETUB, C5, SERPIND1, AJM1, CSRP1, PLG, FN1, PLN, ARHGDIB, C9, LMOD1, ARHGAP23, PALM2AKAP2, GREM1, GPSM1, PRKAA1, LMCD1, GC, IRAG1, TGFB1I1, CNN1, ITIH2, FLNA, CRYBG3, DACT3, QSOX1, APOA1, LPP, NOTCH3, TMEM181, RNH1, VPS9D1, RNPEP, KANK2, FILIP1L, TIFA, SERPINC1, CCDC80, PDE3A, NAA15, THAP7, ECM2, ACTR2, VCAN, TPM1, FBLN1, L3MBTL2, KIF7, ANKRD13D, ACTN1, SGIP1, SERPINA10, MAP2K6, MYH9, DPYSL3, FLNC, STK38L, NDUFB8, F13A1, PDLIM7, TPM2, SYNPO2, CYBRD1, APOL1, CACNB3

Column: NIHMS1597713-supplement-Table_S6.xlsx-Network_Module-Unnamed_28
Caption: and MAPK1 (ERK2) as two highly ranked phospho-substrate events in most tumors. (Figure 5A; **Table S6**)
Genes (61): DOCK10, SMARCC1, LRBA, DEF6, COMT, SEPHS2, PIK3R5, ABCC5, CYTIP, CCDC88B, ITGA4, TKT, SAMHD1, MAT2B, STK4, HMGA2, IL16, ARHGAP15, AKNA, CCR1, SEPTIN6, PARP8, PHF6, THAP12, ELMO2, NFATC2, ACAP1, HNF1A, BLVRA, HIVEP3, LMO2, ARHGAP30, DENND1C, ACSL1, SIT1, HCLS1, ARID3A, ODAD4, MS4A1, FERMT3, FYB1, PLEKHO1, TESPA1, PRKCB, SEMA4A, ATXN7L3, EED, GAB3, VPS37A, SULT1A1, SLCO2B1, SH3BP1, MLXIP, RFX5, RIMS3, FNBP1, CARD11, PI4K2A, CD5, SYT17, IRF8

Column: NIHMS1597713-supplement-Table_S6.xlsx-Network_Module-Unnamed_29
Caption: and MAPK1 (ERK2) as two highly ranked phospho-substrate events in most tumors. (Figure 5A; **Table S6**)
Genes (41): SH2D5, SRRM1, WDCP, GTF2F2, APC, RPS26, DDX50, LRCH1, RNPS1, ING5, CWC25, NCOR2, CDK13, TLE5, ZNF460, PPP2R2A, COG7, TCEAL4, HNRNPUL2, BAZ1B, HDGF, PBDC1, TCF20, FAM161A, ING4, ZC3H18, NCBP1, ZC3H8, PMS2, SRSF10, HMGB1, CTR9, TREX1, HDGFL2, CEP350, LUZP1, CELF1, ATP5F1B, UFL1, SNU13, PLCB3

Column: NIHMS1597713-supplement-Table_S5.xlsx-TSNet-List_of_proteins_upregulated_downregulated_in_Tumor_versus_NAT_based_on_TSNet_Petralia_et_al_2018_FDR_10
Caption: 565 proteins downregulated and 255 upregulated in ccRCC tumors relative to NATs (Figure S4B; **Table S5**)
Genes (306): HMGN5, RPL36AL, CARHSP1, PTK7, SRM, KRT7, CD99, PYCARD, PPP1R3G, THRA, JUNB, H1-4, LYSMD2, VWF, NNMT, F9, HSPB8, NUDT1, RBM19, ACLY, TES, HLA-DMA, FAU, RPS8, CETN3, MOB3A, APOBEC3C, P3H2, SYTL2, AKAP12, IRF9, PLSCR1, TEAD1, H1-10, DIAPH2, PDIA5, RPL32, CBFB, AHR, TRIM38, BRIX1, ZC3HAV1L, H1-2, APCS, CTSG, JPT1, STAT6, ADAMTSL4, TMED3, ITGAM, RPL7, IFI16, ZPR1, LDHA, CASP2, RIGI, LAMA3, MCM4, CTPS1, LNPK, PRTFDC1, ZNF22, RPL8, PTPN12, PLCB1, MMP7, RPL36, MPO, EFHD1, MYOF, APOBEC3G, TPSAB1, SH3BP5L, YBX3, RCN1, VSIR, ARHGAP26, PARP9, ITGA5, MARCKSL1, FBXO17, AHNAK, DCDC2, GZMA, C11orf98, TIMP1, MATN2, ABLIM3, SWAP70, PTPN18, DCTPP1, RPL19, TRIM22, CBR3, PROM1, GIMAP1, H1-3, SP100, ARHGAP4, SHC1, HLA-DMB, LAMC1, IKBIP, NFATC1, IMPDH2, RPL29, S100A8, ANXA4, PRTN3, OGA, GIMAP1-GIMAP5, GIMAP7, ANXA2, NFKB2, TTC39A, PPP1R13L, GBP2, NRP1, FKBP7, CDH11, RPL13, S100A13, PLEKHA2, SEPTIN5, S100A11, APOBEC3F, GFRA1, S100A10, SELENOM, RECQL, PKM, CALU, RPL7A, CCDC86, RPL4, GIMAP8, LAMB2, NCK1, RBMS3, TUBB6, LAMA4, PYGL, CASP4, SAP30, ITGB6, FOSL2, RPL13A, RPL18A, S100A16, SPON1, TBL1XR1, TRIM21, FOLR2, PFKP, DOCK11, PNPLA2, CSTA, MMP9, COL6A1, NXN, CRELD2, RASSF2, GUCY1B1, APBB1IP, UBE2L6, NCF2, ALDH1A3, SP110, LTV1, SERPINB9, YWHAH, RFTN1, RPL27A, ERAP1, VCAM1, NFKBIE, PSMB8, RAB34, PSTPIP2, S100A9, LMNB1, LZTS1, JAK1, JPT2, NRIP2, NR2F2, SFN, NOL3, POGLUT3, SURF6, IFIT2, RPL24, VWA5A, NOTCH3, C1QTNF5, COL6A2, CEBPB, NAIP, LAMC3, SBSPON, SLC9A9, LYVE1, FAM13A, ADA, RPL3, SETD7, PLEKHA1, S100A2, SLFN11, NOP53, CD93, BANF1, GUCY1A1, LGALS1, FBN1, VWA1, GBP4, EGLN1, RPL35, MACROH2A2, NMI, DDX54, SOAT1, TGM2, RPL15, H6PD, TYMP, SPARCL1, CCN1, C11orf96, ITGB4, IFITM3, UMOD, CASP1, RPL5, ANXA1, APAF1, POLE4, CRYAB, CD248, CD40, MID1, PIGR, RPL34, SFRP1, MUC1, MAP3K6, RNF213, CPA3, TGFB1, VIM, ITGB3, RPL28, NEDD4, ATF2, TMSB10, LTF, SELP, PROSER2, TIMP3, CMA1, DTX3L, STON1, GPCPD1, POU3F3, RSL1D1, SLPI, H1-0, RPF2, PRG3, PSMB10, WFDC2, RPL6, PLAT, MAP7D3, ISG20, RHPN2, TINAGL1, RRP15, DENND3, COL6A3, PFN1, CLIP2, RPS6, MFAP2, RUNX1, PSMB9, KIAA0930, NID2, RASAL1, EBNA1BP2, RPL23A, SPARC, NOSTRIN, CD63, NCF1, OAS3, DCK, MACC1, MLKL, FNDC3B, EOGT, PECAM1, STBD1, EGFR, STAT1
